Paper: PMC9934922
Source: Rummagene, which extracts columns of genes from supplementary tables. Genes are given as human symbols even where the study used another organism, and not in the table's order.

Column: fphar-14-1110460.nxml--Phenotype
Caption: UGT1A1 PMs showed a higher tmax compared to IMs + NMs (p = 0.034) (**Table 5**)  Significant associations between CYP2C19 and UGT1A1 phenotypes and the pharmacokinetic parameters of desvenlafaxineNCYP2C19RMNMIMPMUGT1A1Total
Genes (5): PRB1, GNE, CYP2C19, AMACR, UGT1A1
